Gene lists read by software from the paper's tables and supplementary files (Rummagene). Names were converted to human gene symbols, whatever the organism studied; row order is not kept.

Genes (5): CTSG, GPT, ASAH1, TBXT, TG
Column: 41564_2023_1468_MOESM2_ESM.xlsx-Supplementary_Table_9-Unnamed_6
Caption: in the controls, whereas ‘fuzzy’ and ‘smooth’ (ancestral) morphotypes were present across treatments (Fig. **1**)  Supplementary Tables 1–22

Paper: PMC10522488
